Paper: PMC6760179
Gene lists read by software from the paper's tables and supplementary files (Rummagene). Names were converted to human gene symbols, whatever the organism studied; row order is not kept.

Column: 41467_2019_11954_MOESM7_ESM.xlsx-Sheet1-Unnamed_4; 41467_2019_11954_MOESM6_ESM.xlsx-Sheet1-Unnamed_4
Caption: We also replicated the previous associations of FADS2, SYNE2, LIPC, CERS**4**  Supplementary Data 3
Genes (32): PTPRN2, GLTPD2, SHTN1, LPL, KLHL17, COL5A1, MBOAT7, GATM, SYT1, ABLIM2, APOA5, ZNF385D, BLK, TMEM86B, PAQR9, CERS4, CD33, SYNGR1, GALNT16, MAF, ROCK1, FADS2, LIPC, DDX43, KAZN, SYNE2, PDHA2, COL26A1, VWA3B, DHRS12, SPTLC3, TNFAIP3

Column: 41467_2019_11954_MOESM7_ESM.xlsx-Sheet1-Unnamed_28
Caption: We also replicated the previous associations of FADS2, SYNE2, LIPC, CERS**4**  Supplementary Data 3
Genes (16): CERS4, HAS1, PINX1, SPTLC3, PNLIPRP2, PGS1, PAQR9, UBASH3B, ABHD3, LIPC, NPR1, LPL, FRMD5, LILRA3, TM4SF5, SGPP1

Column: 41467_2019_11954_MOESM12_ESM.xlsx-Sheet1-Unnamed_2
Caption: using variants previously identified for traditional lipids (number of variants = 557; Supplementary Data **9**)  Supplementary Data 8
Genes (33): KAZN, TNFAIP3, ZNF385D, GALNT16, DHRS12, FADS2, DDX43, TMEM86B, SPTLC3, SGPP1, ABLIM2, LPL, PTPRN2, KLHL17, GLTPD2, BLK, MBOAT7, ABCG8, RBFOX3, VWA3B, LIPC, CERS4, CD33, SYT1, APOA5, SHTN1, PAQR9, MAF, SYNGR1, GATM, COL5A1, ROCK1, PDHA2

Column: 41467_2019_11954_MOESM9_ESM.xlsx-Sheet1-Unnamed_1
Caption: Further, we systematically evaluated the associations of variants previously identified in metabolomics GWAS (12**6**)  Supplementary Data 5
Genes (40): CERS4, CETP, LPAR2, ACSL1, SPTLC3, AGPS, ILKAP, MBOAT7, PAQR9, DLG2, CDK17, PKD2L1, ATP10D, TENT4A, KCNH7, ALG1, GNAL, ZNF600, AGPAT1, SEC61G, ABHD3, PNLIPRP2, PDE4D, GATAD2A, SYT9, SLCO1B1, SGPP1, MFSD2A, CDH8, PLD2, ANKRD30A, GCKR, LIPC, ITGA9, ALG14, KLF12, ELOVL2, TBX18, PLEKHH1, CNTNAP4

Column: 41467_2019_11954_MOESM13_ESM.xlsx-Sheet1-Unnamed_6
Caption: the same sample size, except for well-known APOE and CETP (Fig. 7; Supplementary Data **10**)  Supplementary Data 9
Genes (349): F5, TIRAP, TRIB1, LACTB, FLG, BAZ1B, CCDC181, ZC3H12C, GPR85, RAB3GAP1, MYLIP, MAFB, IRS1, RGS17, RAB21, PNPO, RPS11, DAGLB, ILRUN, ARL15, PNLIPRP2, HFE, GATAD2B, SERPINA1, PNPLA3, FUT2, BRCA2, ANGPTL4, GATA6, SCARB1, ADCY5, FRK, RFX5, LAMC1, APOB, PEMT, IKZF1, ANKS3, HGFAC, PLEC, NUDCD3, TMPRSS11E, HLA-DQA1, HLX, CCDC92, LAMC2, ATG7, CEP68, CITED2, KCNK16, FAM24B, SMIM20, GPAM, MPP3, SORT1, AKR1C4, HSPG2, SETD2, SLCO1B1, ERLIN1, PHLDB1, KIF9, APOA5, PGS1, GIMAP7, NYNRIN, KCND3, SNX5, CILP2, FRMD5, NTAN1, MTCH2, HMGCR, DRAM2, TAP1, CPS1, ADAMTS3, PXK, PLOD1, DPEP3, FNIP1, ARHGEF15, HAS1, PROX1, TMED6, ANGPTL1, APOE, PLCB3, EFNA1, ERGIC3, ATAT1, STARD3, CERS2, TOM1, UBE3B, EPHA2, ADH4, ZNF664, INAVA, PPARG, OR10K2, ZNF274, HDHD5, BRAP, SLC27A3, VARS1, SLC25A17, FBXL19, GPR146, SEMA4A, SNX13, CTSB, CELSR2, TSBP1, APOC4, PARP10, MTARC1, DHX58, FAM117B, PGLYRP4, AFF1, MACF1, BAHD1, ZGPAT, ABCB11, TRIM46, LINGO2, STK36, EDC4, IGFN1, VPS13D, JMJD1C, SH2B3, ZNF648, LDLR, PLA2G6, PINX1, ZBTB17, PRKAG3, DNAH11, IL6R, CMIP, TCEA2, KANK2, RBM5, SPTLC3, LPA, IRF2BP2, TOP1, TM4SF5, GALNT2, CFAP107, SLC12A3, TMEM176A, YDJC, ALDH4A1, FN1, FAM13A, CD300LG, RASSF1, SLC67A1, PROX2, DYNC2LI1, BCAM, OR4C46, PSKH1, HNF1A, PADI4, AVPR1B, PPARA, UBASH3B, UGT1A1, RGS12, TSPYL6, CDC25A, TRPS1, CYP4V2, B4GALT3, MPV17L2, LILRB5, SH2D5, KCNK17, SEC16A, IGSF8, LRP4, INSR, SPTY2D1, SNX27, VEGFA, RASIP1, TIMD4, HNF4A, PDXDC1, DNM3, RAF1, GLTPD2, PBRM1, AMPD1, SOX17, RSPO3, MIDEAS, FCRL2, MSL2, MACO1, WHRN, PSORS1C1, EVI5, LCAT, MC4R, PTPN14, MTHFD2L, RIC8B, GIPR, ABCA8, MLXIPL, SLC22A3, ELOA, IRAG1, LIPC, COBLL1, MCU, SLC17A2, RCN3, CLEC4M, TNFSF4, VLDLR, EHBP1, SLC22A1, TBC1D8, PEPD, ASTN1, SLC45A3, ASAP3, LCT, TNXB, DNAH12, NSD1, AMPD3, ACAD11, LCMT2, PABPC4, ADAR, HCAR3, CIROZ, DDX17, LIPG, PDE3B, PRRC2A, ST3GAL4, ASPM, LRP1, FUT8, ACP1, BBS1, ACSS2, CCDC170, OSBPL7, PAFAH1B2, SGPP1, CD68, CSNK1G3, MTOR, IGHMBP2, INSIG2, GSK3B, FLAD1, KPNB1, MTF2, SEC14L4, STAB1, TOMM40, BUD13, RBM6, GAS6, CD101, CTF1, CFH, LDLRAP1, CETP, FTO, DOCK6, MTTP, FGFR4, ACP2, ADH5, PMFBP1, OR6P1, CASP8, ZNF574, TXNIP, NCSTN, DOCK7, BLTP3A, RNF215, SLC16A4, MET, MVK, MICA, PCSK9, RMI2, MADD, RSPH6A, SIK3, ABCG8, TTC39B, SBNO1, HIP1R, PPP1R3B, DPY19L3, ABO, HBS1L, KAT5, UNK, HMGXB4, IGSF9, PCIF1, RPS6, DLG4, GTF3C2, BPTF, DVL1, SLC39A8, NF1, LPL, NPR1, BLZF1, LRPAP1, GCKR, ZFPM1, VTN, PLTP, KLF14, MTHFR, ATP1A2, CMTM6, C20orf173, ANGPTL3, MTMR3, CYP7A1, ABCA1, UBE2L3, ZNRF3, FBLN1, NBEAL1, NPC1L1, LYPLAL1, HPR, RRBP1, NBEAL2

Column: 41467_2019_11954_MOESM10_ESM.xlsx-Sheet1-Unnamed_7
Caption: all 35 loci with P < 5.0 × 10−8 are presented in Supplementary Data **7**  Supplementary Data 6
Genes (14): MFSD2A, SLCO1B1, PIGH, GNAL, ANKRD30A, PDE4D, SGPP1, GCKR, SPTLC3, LIPC, SEC61G, MBOAT7, PKD2L1, CERS4

Column: 41467_2019_11954_MOESM8_ESM.xlsx-Sheet1-Unnamed_1
Caption: 12 loci showed association with 98 different lipid species with P < 3.2 × 10−**5**  Supplementary Data 4
Genes (10): SHTN1, SYNE2, SPTLC3, LPL, APOA5, GLTPD2, MBOAT7, PAQR9, CERS4, LIPC
